Source: Rummagene, which extracts columns of genes from supplementary tables. Genes are given as human symbols even where the study used another organism, and not in the table's order.

Genes (871): ABCA1, ABCA13, ABCA2, ABCA3, ABCA5, ABCB6, ABCB9, ABCC10, ABCD1, ABCD4, ABHD6, ACAN, ACE, ACLY, ACP2, ACP3, ACP4, ACP5, ACTR10, ACTR2, ADA, ADA2, ADAM8, ADORA2B, ADRB2, AGA, AGRN, AHNAK, AKR1B10, AKTIP, ANK2, ANK3, ANKFY1, ANKRD27, ANPEP, ANXA11, ANXA2, ANXA6, AP1B1, AP1G1, AP1M1, AP1M2, AP1S1, AP1S2, AP1S3, AP2A1, AP2A2, AP2B1, AP2M1, AP2S1, AP3B1, AP3D1, AP3M1, AP4M1, AP5B1, AP5M1, AP5S1, APOB, ARG1, ARHGAP45, ARL8A, ARL8B, ARRB1, ARRDC3, ARSA, ARSB, ARSD, ARSG, ARSK, ASAH1, ASB15, ASS1, ATG14, ATG16L1, ATP10B, ATP11A, ATP11B, ATP11C, ATP13A2, ATP6AP1, ATP6AP2, ATP6V0A1, ATP6V0A2, ATP6V0A4, ATP6V0B, ATP6V0C, ATP6V0D1, ATP6V0D2, ATP6V0E1, ATP6V0E2, ATP6V1A, ATP6V1B2, ATP6V1C1, ATP6V1C2, ATP6V1D, ATP6V1E1, ATP6V1F, ATP6V1G1, ATP6V1H, ATP8A1, ATRAID, AZU1, B2M, B4GALT1, BACE1, BBC3, BCAN, BCL10, BECN1, BECN2, BGN, BIN1, BLOC1S1, BLOC1S2, BLOC1S3, BLOC1S4, BLOC1S5, BLOC1S6, BORCS5, BORCS6, BORCS7, BORCS8, BPI, BRI3, BST2, BTK, C3, C3AR1, C6orf120, C9orf72, CACNG2, CACNG3, CACNG4, CACNG5, CACNG7, CACNG8, CALCRL, CALR, CAP1, CAPN1, CAPN2, CAT, CBL, CBLIF, CCDC91, CCT2, CCT8, CCZ1, CCZ1B, CD164, CD1B, CD1C, CD1D, CD1E, CD34, CD63, CD68, CD74, CD81, CDC50A, CDIP1, CDX2, CEACAM6, CEACAM8, CFTR, CHGA, CHID1, CHIT1, CHMP1A, CHMP1B, CHMP2A, CHMP2B, CHMP3, CHMP4A, CHMP4B, CHMP4C, CHMP5, CHMP6, CHMP7, CKAP4, CLCN3, CLCN4, CLCN5, CLCN6, CLCN7, CLEC16A, CLN3, CLN5, CLN6, CLN8, CLNK, CLTA, CLTC, CLU, CLVS1, CLVS2, CMTM6, COL6A1, CORO1A, CP, CPLX2, CPNE1, CPNE3, CPPED1, CPQ, CREG1, CRHBP, CRYAB, CRYBA1, CSF3, CSF3R, CSPG4, CSPG5, CST7, CTBS, CTNS, CTSA, CTSB, CTSC, CTSD, CTSF, CTSG, CTSH, CTSK, CTSL, CTSO, CTSS, CTSV, CTSW, CTSZ, CUBN, CXCR2, CXCR4, CYB561, CYB561A3, CYB5R3, CYBRD1, DAB2, DAGLB, DCN, DDOST, DEF8, DEFA1, DEFA3, DEFA4, DENND3, DEPDC5, DNAJC13, DNAJC3, DNAJC5, DNASE2, DNASE2B, DOC2A, DPP4, DPP7, DRAM1, DRAM2, DSN1, DTX3L, DYNC1H1, DYNC1LI2, ECE1, EEF1A1, EEF1A2, EGF, EHD3, ELANE, ELAPOR1, ELAPOR2, ENPEP, ENPP1, ENTPD4, EPDR1, EPG5, EVA1A, FABP5, FAF2, FASLG, FCER1A, FFAR4, FHIP1B, FLCN, FLOT1, FMOD, FNBP1, FNIP1, FNIP2, FPR1, FRK, FTH1, FTL, FUCA1, FUCA2, FYCO1, GAA, GABARAP, GAK, GALC, GALNS, GBA1, GC, GCA, GCC2, GDAP2, GDI2, GFAP, GGA3, GGH, GIMAP5, GLA, GLB1, GLB1L, GLB1L2, GLB1L3, GLIPR1, GLMP, GM2A, GNA11, GNAI1, GNAI3, GNAQ, GNB1, GNB2, GNB4, GNLY, GNPTAB, GNPTG, GNS, GOPC, GPC1, GPC2, GPC3, GPC4, GPC5, GPC6, GPLD1, GPR137, GPR137B, GPR137C, GPR143, GPR15LG, GPRASP1, GRIN2B, GRN, GRP, GUSB, GYG1, GZMB, GZMH, HAP1, HAS2, HCK, HDAC6, HEBP2, HEXA, HEXB, HFE, HGS, HGSNAT, HLA-DMA, HLA-DMB, HLA-DOA, HLA-DOB, HLA-DPA1, HLA-DPB1, HLA-DQA1, HLA-DQA2, HLA-DQB1, HLA-DQB2, HLA-DRA, HLA-DRB1, HLA-DRB3, HLA-DRB4, HLA-DRB5, HLA-F, HMGXB4, HOOK1, HOOK2, HOOK3, HPS1, HPS4, HPS6, HPSE, HRG, HRNR, HSD17B1, HSP90AA1, HSPA8, HSPG2, HYAL1, HYAL2, HYAL3, IDS, IDUA, IFI30, IFITM1, IFITM2, IFITM3, IFNAR1, IL1B, IL4I1, IMPDH1, INSR, IRAG2, IRGM, IST1, ITFG2, ITM2C, KCNE1, KCNE2, KCNQ1, KERA, KICS2, KIF13A, KIF5B, KIT, KLC2, KLHL22, KPTN, KXD1, LAMP1, LAMP2, LAMP3, LAMP5, LAMTOR1, LAMTOR2, LAMTOR3, LAMTOR4, LAMTOR5, LAPTM4A, LAPTM4B, LAPTM5, LARS1, LAT, LAT2, LDLR, LGMN, LHCGR, LIPA, LITAF, LITAFD, LMBRD1, LNPEP, LPCAT1, LRBA, LRP1, LRP2, LRRC8A, LRRC8E, LRRK2, LUM, LYN, LYSET, LYST, LYZ, M6PR, MAGT1, MAN2B1, MAN2B2, MANBA, MAP1LC3A, MAP6, MAPK1, MARCHF1, MARCHF2, MARCHF3, MARCHF8, MARCHF9, MBTPS1, MCOLN1, MCOLN3, MEAK7, MFSD1, MFSD12, MFSD8, MGRN1, MGST1, MILR1, MINAR2, MIOS, MLC1, MMD, MNDA, MPO, MPZ, MREG, MRGPRX2, MTM1, MTOR, MVB12A, MYH9, MYL11, MYO5A, MYO6, MYO7A, NAAA, NAGA, NAGLU, NAGPA, NAPG, NAPRT, NAPSA, NBR1, NCAN, NCF1, NCF2, NCF4, NCOA4, NCSTN, NDEL1, NDP, NDUFC2, NEDD4, NEU1, NEU2, NEU3, NEU4, NFAM1, NHLRC3, NKG7, NPC1, NPC2, NPRL2, NPRL3, NR4A3, NSF, NSG1, NSG2, OCA2, OCIAD1, OCIAD2, OCLN, OCRL, OGN, OMD, ORM2, OSTM1, P2RX4, P2RX7, PA2G4, PADI2, PAX2, PCDHGA3, PCSK9, PCYOX1, PDE1C, PDGFRB, PGAP6, PI4K2A, PI4KB, PIGR, PIK3C3, PIK3CD, PIK3CG, PIK3R4, PIKFYVE, PINK1, PIP4K2A, PIP4K2B, PIP4P1, PIP4P2, PLA2G10, PLA2G15, PLA2G3, PLA2G4E, PLA2G5, PLAAT1, PLAAT3, PLAC8, PLBD1, PLBD2, PLD1, PLD3, PLEKHF1, PLEKHF2, PLEKHM1, PLEKHM2, POFUT3, PON2, PPP3CB, PPT1, PPT2, PRCP, PRDX6, PRELP, PRF1, PRKCD, PRKN, PRSS16, PRSS2, PRSS57, PRTN3, PSAP, PSAPL1, PSEN1, PSEN2, PSMD1, PTGDR, PTGDS, PTGES2, PXK, PYCARD, PYGB, RAB12, RAB14, RAB20, RAB27A, RAB2A, RAB34, RAB37, RAB38, RAB39A, RAB3A, RAB3D, RAB44, RAB5C, RAB7A, RAB7B, RAB9A, RAB9B, RABGEF1, RAMP2, RAMP3, RAP1B, RASGRP1, RB1CC1, RBSN, RDH14, RETN, RHEB, RHOB, RILP, RMC1, RNASE2, RNASE3, RNASE6, RNASEK, RNASET2, RNF128, RNF13, RNF152, RNF167, RNF183, RNF19B, ROCK2, RPS6KC1, RPTOR, RRAGA, RRAGB, RRAGC, RRAGD, RTN4, RUBCN, RUBCNL, S100A13, S100A7, SCARB1, SCARB2, SCN11A, SCYL2, SDC1, SDC2, SDC3, SDC4, SDCBP, SEC13, SEH1L, SERPINA3, SERPINB1, SERPINB13, SERPINB3, SFTPB, SFTPD, SGSH, SH3BP4, SHKBP1, SIAE, SIDT1, SIDT2, SLC11A1, SLC11A2, SLC12A4, SLC15A3, SLC15A4, SLC17A5, SLC17A9, SLC18A2, SLC26A11, SLC29A3, SLC2A6, SLC2A8, SLC30A2, SLC30A3, SLC30A4, SLC31A2, SLC35F6, SLC36A1, SLC36A4, SLC37A3, SLC38A7, SLC38A9, SLC39A14, SLC39A8, SLC3A2, SLC44A2, SLC45A2, SLC46A3, SLC48A1, SLC49A4, SLC66A1, SLC7A14, SLC7A5, SLCO2A1, SLCO4C1, SMPD1, SNAP23, SNAP29, SNAPIN, SNCA, SNX1, SNX14, SNX16, SNX2, SNX27, SNX6, SOD1, SORL1, SORT1, SPAAR, SPACA7, SPAG9, SPG11, SPHK2, SPNS1, SPPL2A, SPPL2B, SPPL2C, SQSTM1, SRC, SRGN, SRPX, STARD3, STARD3NL, STK11IP, STOM, STS, STX3, STX7, STX8, STXBP2, SULT1C2, SURF4, SYK, SYNGR1, SYT11, SYT7, SYTL4, SZT2, TAB2, TASL, TCIRG1, TCN2, TECPR1, TFEB, TGFBRAP1, TIAL1, TINAG, TINAGL1, TLR3, TLR7, TLR8, TLR9, TM4SF5, TM6SF1, TM9SF1, TMBIM1, TMEM106B, TMEM150C, TMEM165, TMEM175, TMEM179B, TMEM192, TMEM25, TMEM45B, TMEM59, TMEM63A, TMEM74, TMEM79, TMEM9, TMEM97, TMEM9B, TNFAIP3, TOLLIP, TOM1, TOM1L1, TPCN1, TPCN2, TPP1, TRAF3IP3, TRAK1, TRAPPC1, TREX1, TRIM17, TRIM23, TRIM29, TRIP10, TRPM2, TSC2, TSG101, TSLIG3A, TSPAN1, TTR, TUBB, TUBB4B, TXNDC5, TYR, UBA1, UBA52, UBXN6, UEVLD, UNC13D, UNC93B1, USP4, USP5, USP6, UVRAG, VAMP4, VAMP7, VAMP8, VAPA, VASN, VAT1, VCAN, VCP, VIPAS39, VLDLR, VMA12, VMA21, VMA22, VNN1, VPS11, VPS13A, VPS13B, VPS13C, VPS16, VPS18, VPS26A, VPS33A, VPS33B, VPS35, VPS36, VPS39, VPS41, VPS4A, VPS4B, VPS53, VPS54, VTI1B, WASHC5, WDR11, WDR24, WDR41, WDR45B, WDR48, WDR59, WDR81, ZFYVE16, ZFYVE26, ZKSCAN3, ZNRF1, ZNRF2
Column: JGM-28-e70109-s001.csv--Lysosome

Paper: PMC13539544
